Source: Rummagene, which extracts columns of genes from supplementary tables. Genes are given as human symbols even where the study used another organism, and not in the table's order.

Genes (1040): AARSD1 ABHD14B ABL1 ACAA1 ACAN ACE2 ACP6 ACVRL1 ADA ADAM15 ADAM22 ADAM23 ADAM8 ADAMTS13 ADAMTS15 ADGRE2 ADGRE5 ADGRG1 ADGRG2 ADM AFP AGER AGR2 AGRP AIFM1 AIMP1 AKR1B1 AKT1S1 ALCAM ALDH1A1 ALDH3A1 ALPP AMBP AMIGO2 AMN ANG ANGPT1 ANGPT2 ANGPTL1 ANGPTL3 ANGPTL4 ANGPTL7 ANPEP ANXA1 ANXA10 ANXA11 AOC1 AOC3 APEX1 APLP1 APOM APP AREG ARG1 ARHGAP1 ARHGAP25 ARHGEF12 ARSA ASAH2 ASGR1 ATG4A ATP6V1D AXIN1 AXL AZU1 B4GALT1 B4GAT1 BACH1 BAG6 BAMBI BANK1 BCAM BCAN BCL2L11 BCR BGN BID BLVRB BMP4 BMP6 BOC BRK1 BST2 BTC BTN3A2 C1QA C1QTNF1 C2 CA1 CA12 CA13 CA14 CA2 CA3 CA4 CA5A CA6 CA9 CADM3 CALCA CALCOCO1 CANT1 CAPG CARHSP1 CASP2 CASP3 CASP8 CBL CBLN4 CCDC80 CCL11 CCL13 CCL14 CCL15 CCL16 CCL17 CCL18 CCL19 CCL2 CCL20 CCL21 CCL23 CCL24 CCL25 CCL27 CCL28 CCL3 CCL4 CCL5 CCL8 CCN1 CCN3 CCN4 CD109 CD160 CD163 CD164 CD177 CD1C CD200 CD200R1 CD207 CD209 CD22 CD244 CD27 CD274 CD2AP CD300C CD300E CD300LF CD300LG CD302 CD33 CD38 CD4 CD40 CD40LG CD46 CD48 CD5 CD58 CD59 CD6 CD63 CD69 CD70 CD74 CD79B CD83 CD84 CD8A CD93 CD99L2 CDC27 CDCP1 CDH1 CDH15 CDH17 CDH2 CDH3 CDH5 CDH6 CDHR2 CDHR5 CDKN1A CDNF CDON CDSN CEACAM1 CEACAM5 CEACAM8 CERT1 CES1 CETN2 CFC1 CFHR5 CGA CGB3 CHI3L1 CHIT1 CHL1 CHRDL2 CKAP4 CLEC10A CLEC11A CLEC14A CLEC1A CLEC1B CLEC4A CLEC4C CLEC4D CLEC4G CLEC5A CLEC6A CLEC7A CLIP2 CLMP CLSTN1 CLSTN2 CLSTN3 CLUL1 CNDP1 CNTN1 CNTN2 CNTN4 CNTN5 CNTNAP2 COCH COL18A1 COL1A1 COL4A1 COL9A1 COLEC12 COMP COMT CPA1 CPA2 CPB1 CPE CPM CPVL CPXM1 CR2 CRADD CRELD2 CRH CRHBP CRIM1 CRIP2 CRIPTO CRISP2 CRKL CRNN CRTAC1 CRTAM CSF1 CSF2RA CSF3 CST3 CST5 CST6 CSTB CTRC CTSC CTSD CTSF CTSH CTSL CTSO CTSS CTSV CTSZ CX3CL1 CXADR CXCL1 CXCL10 CXCL11 CXCL12 CXCL13 CXCL14 CXCL16 CXCL17 CXCL5 CXCL6 CXCL8 CXCL9 DAB2 DAG1 DAPP1 DCBLD2 DCN DCTN1 DCTPP1 DDAH1 DDC DDR1 DECR1 DEFB4A DFFA DKK1 DKK3 DKK4 DKKL1 DLK1 DLL1 DNAJB1 DNER DPEP1 DPEP2 DPP10 DPP4 DPP6 DRAXIN DRG2 DSC2 DSG3 DSG4 EDA2R EDAR EFEMP1 EFNA4 EGF EGFL7 EGFR EIF4B EIF4EBP1 EIF4G1 ENAH ENG ENO2 ENPP2 ENPP7 ENTPD2 ENTPD5 ENTPD6 EPCAM EPHA2 EPHB4 EPHB6 EPO ERBB2 ERBB3 ERBB4 ERBIN ERP44 ESAM ESM1 EZR F11 F11R F2R F7 FABP2 FABP4 FABP9 FADD FAM3B FAM3C FAS FASLG FBP1 FCAR FCER2 FCGR2A FCGR2B FCGR3B FCN2 FCRL1 FCRL2 FCRL3 FCRL5 FCRL6 FCRLB FETUB FGF19 FGF2 FGF21 FGF23 FGF5 FGFBP1 FGFR2 FGR FHIT FKBP1B FKBP5 FLI1 FLRT2 FLT1 FLT3 FLT3LG FLT4 FOLR1 FOLR2 FOLR3 FOSB FOXO1 FOXO3 FRZB FST FSTL3 FUCA1 FURIN FUS FUT3 FUT8 GAL GALNT10 GALNT2 GALNT7 GAMT GAS6 GCG GCNT1 GDF15 GDF2 GDNF GFER GFRA1 GFRA2 GFRA3 GGT5 GH1 GH2 GHRL GKN1 GLB1 GLO1 GNLY GOPC GP1BA GP6 GPA33 GPC1 GPNMB GRAP2 GRN GSAP GUSB GZMA GZMB GZMH HAGH HAO1 HAVCR1 HAVCR2 HBEGF HBQ1 HCLS1 HEXA HEXIM1 HGF HLA-E HMBS HMOX1 HMOX2 HNMT HPGDS HS3ST3B1 HS6ST1 HSD11B1 HSPB1 HSPB6 HSPG2 HTRA2 ICA1 ICAM1 ICAM2 ICAM3 ICAM4 ICAM5 ICOSLG IDUA IFI30 IFNG IFNGR1 IFNGR2 IFNL1 IFNLR1 IGF1R IGF2R IGFBP1 IGFBP2 IGFBP3 IGFBP6 IGFBP7 IGFBPL1 IGSF3 IKBKG IL10 IL10RB IL12A IL12B IL12RB1 IL13RA1 IL15 IL15RA IL16 IL17A IL17C IL17D IL17RA IL17RB IL18 IL18BP IL18R1 IL1B IL1R1 IL1R2 IL1RN IL20RA IL27 IL2RA IL32 IL33R IL36R IL3RA IL4R IL5 IL5RA IL6 IL6R IL7 IL7R ILKAP IMPA1 INHBC INPP1 INPPL1 IRAG2 IRAK1 IRAK4 IRF9 ISLR2 ITGA11 ITGA5 ITGA6 ITGAV ITGB1 ITGB1BP2 ITGB2 ITGB3 ITGB5 ITGB6 ITGB7 ITM2A JAM2 JCHAIN KAZALD1 KDR KIFBP KIR2DL3 KIR3DL1 KIRREL2 KIT KITLG KLB KLK10 KLK11 KLK12 KLK13 KLK14 KLK4 KLK6 KLK8 KLRD1 KRT19 KYAT1 KYNU L1CAM LACTB2 LAG3 LAIR1 LAIR2 LAMA4 LAMP3 LAP3 LAT LAT2 LAYN LDLR LEP LEPR LGALS1 LGALS3 LGALS4 LGALS7 LGALS8 LGALS9 LGMN LHB LIFR LILRA5 LILRB1 LILRB2 LILRB4 LILRB5 LPL LRIG1 LRP1 LRP11 LRPAP1 LRRN1 LSP1 LTA LTBR LXN LY75 LY9 LYN LYPD3 LYVE1 MAD1L1 MAEA MANF MANSC1 MAP2K6 MAP4K5 MARCO MASP1 MATN2 MATN3 MAX MB MBL2 MCFD2 MCL1 MDGA1 MDK MEGF9 MEP1B MEPE MERTK MESD MET METAP1D METAP2 METRNL MFAP5 MFGE8 MGMT MIA MICA MIF MILR1 MLN MME MMP1 MMP10 MMP12 MMP2 MMP3 MMP7 MMP9 MOG MPO MRC2 MSLN MSMB MSR1 MSTN MUC16 MVK MYO9B MYOC NAA10 NAAA NADK NAMPT NBL1 NBN NCAM1 NCAN NCF2 NCR1 NCS1 NDRG1 NECTIN2 NECTIN4 NEFL NELL1 NFATC1 NFKBIE NGF NID1 NID2 NMNAT1 NOMO1 NOS3 NOTCH1 NOTCH3 NPDC1 NPM1 NPPB NPPC NPTXR NPY NRCAM NRP1 NRP2 NT5C3A NT5E NTF4 NTRK2 NTRK3 NUB1 NUCB2 NUDT5 OLR1 OMD OMG OPTC OSCAR OSM OSMR P4HB PAG1 PAK4 PAM PAMR1 PAPPA PARK7 PARP1 PCDH1 PCDH17 PCOLCE PCSK9 PDCD1 PDCD1LG2 PDGFA PDGFB PDGFC PDGFRA PDGFRB PEAR1 PEBP1 PECAM1 PFDN2 PFKM PGF PGLYRP1 PHOSPHO1 PI3 PIGR PIK3AP1 PILRA PILRB PLA2G10 PLA2G4A PLA2G7 PLAT PLAU PLAUR PLIN1 PLTP PLXDC1 PLXNA4 PLXNB1 PLXNB2 PLXNB3 PMVK PODXL PODXL2 PON2 PON3 PPIB PPP1R2 PPP1R9B PPP3R1 PPY PRCP PRDX1 PRDX3 PRDX5 PRDX6 PRELP PRKAB1 PRKCQ PRKRA PROC PROK1 PRSS2 PRSS27 PRSS8 PRTFDC1 PRTG PRTN3 PSG1 PSIP1 PSMD9 PSME1 PSPN PTH1R PTK7 PTN PTP4A1 PTPN1 PTPN6 PTPRF PTPRJ PTPRM PTPRS PTS PTX3 PVALB PVR PXN QDPR QPCT RARRES1 RARRES2 RASSF2 RBKS REG1A REG4 RELT REN RET RETN RFNG RGMA RGMB RIGI RNASE3 RNF31 ROBO1 ROBO2 ROR1 RP2 RPS6KB1 RRM2B RSPO1 RSPO3 RTN4R S100A11 S100A12 S100A16 S100A4 SAA4 SCAMP3 SCARA5 SCARB2 SCARF1 SCARF2 SCG2 SCGB1A1 SCGB3A1 SCGB3A2 SCGN SCLY SDC1 SDC4 SELE SELL SELP SELPLG SEMA3F SEMA4C SEMA7A SERPINA12 SERPINA5 SERPINA7 SERPINA9 SERPINB6 SERPINB8 SERPINE1 SEZ6L SEZ6L2 SFRP1 SFTPA1 SFTPD SH2B3 SH2D1A SIGLEC1 SIGLEC10 SIGLEC6 SIGLEC7 SIGLEC9 SIRPA SIRPB1 SIRT2 SIT1 SKAP1 SLAMF1 SLAMF7 SLAMF8 SLITRK2 SMAD5 SMOC1 SMOC2 SMPD1 SNAP23 SNAP29 SNCG SOD2 SORCS2 SORT1 SOST SPARC SPARCL1 SPINK1 SPINK5 SPINT1 SPINT2 SPOCK1 SPON1 SPON2 SPP1 SPRY2 SRC SRP14 SRPK2 SSC4D ST3GAL1 ST6GAL1 STAMBP STC1 STK4 STX16 STX6 STX8 SULT1A1 SULT2A1 SUMF2 TACC3 TACSTD2 TAFA5 TANK TBCB TBL1X TCL1A TCN2 TDRKH TEK TF TFF2 TFF3 TFPI TFPI2 TGFA TGFB1 TGFBI TGFBR2 TGFBR3 TGM2 THBS2 THBS4 THOP1 THPO THY1 TIE1 TIGAR TIMD4 TIMP1 TIMP4 TINAGL1 TLR3 TMPRSS15 TMPRSS5 TMSB10 TNC TNF TNFRSF10A TNFRSF10B TNFRSF10C TNFRSF11A TNFRSF11B TNFRSF12A TNFRSF13B TNFRSF13C TNFRSF14 TNFRSF19 TNFRSF1A TNFRSF1B TNFRSF21 TNFRSF4 TNFRSF6B TNFRSF9 TNFSF10 TNFSF11 TNFSF12 TNFSF13 TNFSF13B TNFSF14 TNR TNXB TOP2B TP53 TPP1 TPPP3 TPSAB1 TRAF2 TREM1 TREML2 TRIM21 TRIM5 TSHB TUBGCP5 TXLNA TXNDC15 TXNDC5 TYMP TYRO3 UBAC1 ULBP2 UMOD UNC5C USO1 USP8 VAMP5 VASN VAT1 VCAM1 VCAN VEGFA VEGFD VIM VMO1 VPS37A VPS53 VSIG2 VSIG4 VSTM1 VWA1 VWC2 VWF WAS WASF1 WFDC2 WFIKKN1 WFIKKN2 WIF1 WNT9A WWP2 XCL1 XG XPNPEP2 YES1 ZBTB16 ZBTB17
Column: 41467_2023_37432_MOESM6_ESM.xlsx-2a-Gene; 41467_2023_37432_MOESM6_ESM.xlsx-2b-Gene
Caption: (Supplementary Data 1c), but only 1,042 (68%) proteins had reliable quantification results (Supplementary Data **2a**)  Supplementary Data 2

Genes (50): AGR2 AIFM1 AIMP1 ANXA11 ARG1 CA13 CASP2 CBL CD2AP CD69 CDKN1A CERT1 CETN2 CFC1 CRKL DAB2 DAPP1 DEFB4A ERBIN GCG GRAP2 IL1B INPPL1 IRAG2 IRAK4 ITGB1BP2 MESD METAP1D MYO9B NAA10 NPM1 NUDT5 PLA2G4A PPIB PPP1R2 PRTFDC1 SNAP23 STX8 SULT2A1 TACC3 TBL1X TDRKH TOP2B USO1 USP8 VIM VPS53 WAS WASF1 ZBTB16
Column: 41467_2023_37432_MOESM6_ESM.xlsx-2c-Gene; 41467_2023_37432_MOESM13_ESM.xlsx-Fig-3b-Unnamed_0
Caption: (Supplementary Data 1c), but only 1,042 (68%) proteins had reliable quantification results (Supplementary Data **2a**)  Supplementary Data 2

Genes (50): ADAM15 ADAMTS13 AGER AMBP CD48 CD93 CEACAM1 CPM CSF1 DLL1 DNER ERBB3 ERBB4 FASLG FLT4 FOLR3 GPNMB HGF HMOX1 ICAM5 IFNGR1 IL6R KDR LGALS9 MARCO MCL1 MIA NBL1 NCAN NRCAM NRP2 OSCAR PIGR PLAU PRELP PRSS27 RARRES2 RGMA SCARA5 SELE SELPLG SOD2 SPARC SPON2 THY1 TNFRSF21 TNFSF12 TXNDC15 VEGFA XPNPEP2
Column: 41467_2023_37432_MOESM6_ESM.xlsx-2d-Gene; 41467_2023_37432_MOESM13_ESM.xlsx-Fig-3c-Unnamed_0
Caption: (Supplementary Data 1c), but only 1,042 (68%) proteins had reliable quantification results (Supplementary Data **2a**)  Supplementary Data 2

Genes (201): AARSD1 ABHD14B ADA ADAM15 AIFM1 AKR1B1 AKT1S1 ALDH3A1 ANGPTL3 ANXA10 AOC1 AREG ARG1 ARSA ASGR1 BAMBI BCR BST2 C2 CARHSP1 CCL11 CCL18 CCL27 CCL28 CD109 CD164 CD22 CD300LG CD302 CD33 CD63 CD99L2 CDH15 CDH17 CDSN CERT1 CETN2 CFC1 CFHR5 CGA CLEC1A CLSTN1 COMP CRADD CRIP2 CRIPTO CTRC CXCL10 CXCL13 CXCL14 DKK1 DKK4 DLK1 DLL1 DNAJB1 DPEP1 DPEP2 DSG3 EIF4B EIF4G1 ENG EPO ERBIN ESAM FABP9 FCAR FCGR2A FGFR2 FHIT FKBP5 FLT3 FOLR2 FOXO1 FUT8 GDF2 GGT5 GH1 GKN1 GPC1 GPNMB GUSB GZMB GZMH HCLS1 HEXA HEXIM1 HMOX2 HSPB1 HTRA2 ICAM1 IDUA IFI30 IFNG IGFBP3 IGFBP6 IGSF3 IL15 IL17RA IL2RA IL32 IL33R IL3RA IL5 IL6 ILKAP IMPA1 ISLR2 ITGB1 JCHAIN KIFBP KIR2DL3 KIRREL2 KITLG KLB KLK6 L1CAM LAT2 LEPR LGALS7 LIFR LTA LXN LYVE1 MAD1L1 MANSC1 MAP2K6 MAX MIF MMP1 MMP10 MMP9 MRC2 MSLN NAA10 NDRG1 NEFL NELL1 NFATC1 NGF NOTCH3 NPM1 P4HB PDCD1 PEAR1 PEBP1 PFDN2 PFKM PHOSPHO1 PIK3AP1 PLA2G10 PMVK PPP3R1 PROK1 PRSS8 PRTFDC1 PRTN3 PSG1 PSME1 PSPN PTH1R PTPN1 PTPRM PTS PVALB RBKS REG1A REN RPS6KB1 SCGB1A1 SELL SERPINA9 SFRP1 SH2B3 SIGLEC9 SMOC1 SNCG SPARCL1 SRC SRP14 STX8 SULT1A1 TBCB TEK TGFBR3 THPO TIMD4 TIMP1 TMSB10 TNFRSF10B TNFRSF13C TNFRSF14 TNXB TOP2B TPP1 TXNDC15 VSTM1 VWA1 WASF1 WFIKKN2 WWP2 YES1
Column: 41467_2023_37432_MOESM6_ESM.xlsx-2e-Gene; 41467_2023_37432_MOESM13_ESM.xlsx-Fig-3d-Protein
Caption: (Supplementary Data 1c), but only 1,042 (68%) proteins had reliable quantification results (Supplementary Data **2a**)  Supplementary Data 2

Genes (10): BST2 DPEP1 DPEP2 FCAR IFI30 IL15 KIR2DL3 KIRREL2 MAD1L1 TNFRSF13C
Column: 41467_2023_37432_MOESM6_ESM.xlsx-2g-Gene_symbol
Caption: (Supplementary Data 1c), but only 1,042 (68%) proteins had reliable quantification results (Supplementary Data **2a**)  Supplementary Data 2

Genes (13): CCL18 FOSL2 GZMB HCK IFI30 IL2RB KLF4 MPEG1 MS4A1 NPIPB3 PRF1 SPIB TARP
Column: 41467_2023_37432_MOESM13_ESM.xlsx-Fig-2f-Gene

Genes (9): CDK11A GSTM1 GTF2IRD2 KANSL1 KDM6A OR4K2 RHD RUMY3 ZNF705D
Column: 41467_2023_37432_MOESM13_ESM.xlsx-Fig-2g-Gene

Genes (14): CACNA2D3 CNTNAP2 CTNND2 DNAH5 DPP6 IQCJ-SCHIP1 LRP1B NELL1 NRXN3 OPCML PARD3B PTPRD SMYD3 THSD7A
Column: 41467_2023_37432_MOESM13_ESM.xlsx-Fig-2h-Gene

Genes (201): A1BG ABLIM1 ADTRP AFF3 ALDH2 ANXA2R APOBEC3C APP AQP3 ARID5B ATF7IP2 BANK1 BCL11A BCL11B BIRC3 BLK CAMK4 CAPG CARS1 CASP8AP2 CBL CCDC167 CCDC50 CCL4 CCND2 CCR7 CD14 CD27 CD36 CD6 CD68 CD79A CD79B CD8A CD8B CD96 CDKN1C CEBPD CFD CFP CLEC10A CLEC12A CLIC3 CMC1 CPVL CSF3R CST7 CSTA CTSH CXXC5 CYBB DCTPP1 DNAJB1 DOK2 DYNLL2 DYRK2 EAF2 EBP ERN1 FCER1A FCER1G FCER2 FCGR3A FCN1 FCRL1 FGFBP2 FGL2 FHIT FKBP11 GATA3 GBP5 GIMAP7 GNG2 GPR65 GRN GZMA GZMB GZMH GZMK HLA-DMA HLA-DMB HLA-DQA1 HOPX IFITM3 IFT57 IGSF6 IKZF3 IL2RB IL3RA IL4R IL6ST INPP4B IRF7 IRF8 ITGAL ITM2C JAML JCHAIN JUN KLRB1 KLRC1 KLRD1 KLRF1 KLRG1 LEF1 LGALS2 LGALS3 LILRA4 LRRC25 LY86 LYN LYST MAL MAML2 MAPKAPK2 MARCKS MATK MEF2C MNDA MS4A1 MS4A6A MS4A7 MT1X MYBL1 MYC MYO1F MZB1 NCF2 NCR3 NELL2 ORAI2 OXNAD1 PAG1 PASK PDE3B PDLIM1 PECAM1 PHACTR2 PIK3IP1 PILRA PITPNC1 PLD4 PLPP5 POU2AF1 POU2F2 PPP1R10 PRF1 PRKCH PRR5 PTPN4 PTPN6 PYHIN1 RALGPS2 RASSF1 RCAN3 RFLNB RHOC RNF130 RTKN2 S100A12 S100B SAMD3 SELENOM SERPINA1 SERPINF1 SESN3 SLC2A4RG SLC4A10 SP140 SPI1 SPIB SPON2 STMN1 STMN3 STX7 SWAP70 SYNE1 TAGAP TBC1D15 TC2N TCF4 TCL1A THEM4 TMEM154 TMEM156 TMIGD2 TNFRSF13C TNFRSF1B TPD52 TPM2 TPST2 TRABD2A TSHZ2 TSPAN3 TULP4 UGCG VCAN XCL1 XCL2 ZAP70 ZEB2
Column: 41467_2023_37432_MOESM13_ESM.xlsx-Fig-4a-Gene; 41467_2023_37432_MOESM9_ESM.xlsx-5a-Gene
Caption: genes from each cell type and obtained 220 unique genes (Fig. 4a, Supplementary Data **5a**)  Supplementary Data 5

Genes (25): CCR7 CD14 CD27 CD79A CD79B CST7 FCER1A FCN1 FGFBP2 GIMAP7 IRF7 KLRD1 LEF1 LILRA4 MNDA MS4A1 PRF1 SERPINA1 SERPINF1 SPI1 SPIB SPON2 TCL1A TNFRSF13C TSHZ2
Column: 41467_2023_37432_MOESM13_ESM.xlsx-Fig-4b-Genes_Tcell; 41467_2023_37432_MOESM9_ESM.xlsx-5c-Gene_symbol
Caption: genes from each cell type and obtained 220 unique genes (Fig. 4a, Supplementary Data **5a**)  Supplementary Data 5

Genes (661): ABRACL ABT1 ACAA2 ACADM ACP1 ACRBP ACTB ADI1 ADRM1 AHSA1 AK2 AKR1A1 AKR1C3 AKR7A2 ALDOA ALG5 ALOX5AP ANAPC11 ANP32A ANP32E ANXA2 ANXA4 ANXA5 AP1S2 AP2S1 APOBEC3G ARF1 ARF4 ARFGAP3 ARL6IP1 ARPC1B ARPC2 ARPC5 ARPC5L ATIC ATP1B3 ATP5F1A ATP5F1B ATP5F1C ATP5MC1 ATP5MC3 ATP5MF ATP5MJ ATP5MK ATP5PB ATP5PF ATP5PO ATP6AP1 ATP6V0B ATP6V0D1 ATP6V0E1 ATP6V1F ATRAID AURKAIP1 BANF1 BATF BCCIP BCL2A1 BIN3 BLVRA BSG BUB3 BUD23 C12orf75 C1D CACYBP CALHM6 CALM2 CALR CAMTA1 CANX CARD19 CCL3 CCL4 CCL4L2 CCL5 CCS CCT2 CCT3 CCT5 CCT6A CCT7 CD160 CD27 CD320 CD79A CD8A CD8B CDC123 CDC26 CDK2AP2 CEBPD CFL1 CHCHD1 CHCHD10 CHCHD2 CIAO2A CIAO2B CISD1 CKLF CLIC1 CLTA CMC2 COA3 COA4 COMMD3 COMMD5 COMT COPE COPS3 COPZ1 COQ5 CORO1A COTL1 COX17 COX5A COX5B COX6A1 COX6B1 COX7A2 COX7B COX8A COXFA4 CREB3L2 CST3 CSTB CTSC CTSS CYB561A3 CYBA CYC1 DAD1 DBI DDT DDX39A DECR1 DEF8 DERL1 DERL2 DERL3 DNAJC1 DNAJC15 DNAJC9 DOK2 DPH7 DTHD1 DUSP12 DUSP2 DUSP6 DUT DYNLL1 E4F1 EBNA1BP2 EBP ECH1 ECHS1 EDEM2 EDF1 EEF1E1 EIF2S2 EIF3I EIF3M EIF4A3 EIF6 ELL2 ELOC EMC4 EMC6 EMC7 ENO1 ERH ERN1 ERP29 ERP44 ETFA ETHE1 EXOSC7 EXOSC8 FAM13A FBXL15 FCER1G FCGR3A FDPS FDX1 FGFBP2 FGL2 FKBP11 FKBP1A FKBP3 FOS FTH1 FTL FUNDC2 GADD45G GADD45GIP1 GHITM GLCCI1 GLRX GNG11 GNG5 GNLY GOPC GPR183 GPX1 GSPT1 GSTO1 GSTP1 GTF3C6 GYG1 GZMA GZMB GZMH GZMK H1-3 H2AX H2AZ1 H2AZ2 H3-3A H4C3 HAUS1 HIKESHI HINT1 HINT2 HLA-DMA HLA-DPA1 HLA-DPB1 HLA-DQA1 HLA-DRB1 HLA-DRB5 HLTF HMGB1 HMGB2 HMGN2 HMGN3 HNRNPA2B1 HNRNPC HOPX HPF1 HSD17B10 HSPA1A HSPA5 HSPE1 HVCN1 ID1 ID2 IDH2 IER3 IER3IP1 IFI6 IFITM3 IFNG IFRD2 IFT25 IGFBP7 IKZF2 IL2RB ILF2 IMPDH2 ING2 IRAG2 ISCU ISG15 ISG20 ITGA4 ITGAE ITGAX ITM2C JAML JPT1 JUN KBTBD3 KGD4 KLF10 KLF4 KLRB1 KLRC1 KLRC2 KLRD1 KLRF1 LAMTOR1 LAT2 LDHA LDHB LGALS1 LGALS3 LIMS1 LMAN2 LRPAP1 LSM2 LSM3 LSM4 LSM5 LSP1 LST1 LUZP1 LYAR LYST LYZ MACROH2A1 MCTS1 MDH1 MDH2 MEF2C MEI1 MFF MGAT1 MGAT2 MGST3 MICOS10 MIF MIF4GD MMADHC MPC1 MPG MRPL11 MRPL13 MRPL16 MRPL18 MRPL20 MRPL21 MRPL24 MRPL34 MRPL40 MRPL48 MRPL49 MRPL51 MRPL52 MRPL57 MRPL58 MRPS11 MRPS12 MRPS15 MRPS16 MRPS18C MRPS23 MRPS26 MRPS34 MRPS6 MRPS7 MS4A1 MT-CO1 MT-CO2 MT-CO3 MT-ND4L MT-ND5 MT1F MT2A MTCH2 MTDH MTSS1 MYDGF MYL6 NAA38 NAA50 NAGK NASP NCAM1 NCBP2AS2 NDUFA1 NDUFA11 NDUFA12 NDUFA2 NDUFA6 NDUFA8 NDUFA9 NDUFAB1 NDUFAF3 NDUFAF4 NDUFB10 NDUFB3 NDUFB4 NDUFB6 NDUFB8 NDUFC2 NDUFS3 NDUFS6 NDUFS7 NHP2 NIBAN3 NKG7 NME1 NOP10 NPC2 NPM1 NUCB2 NUDT1 NUDT2 NUDT21 NUDT5 NUS1 ODC1 ORMDL2 OST4 OSTC P4HB PA2G4 PARK7 PARP1 PBDC1 PCMT1 PCNA PDCD5 PDHB PDIA3 PDIA6 PDLIM1 PEBP1 PECAM1 PF4 PFKP PFN1 PGAM1 PGK1 PHB1 PHPT1 PIGBOS1 PIGF PKM PLAAT3 PLEK PMAIP1 PNP POLE4 POLR2E POLR2H POLR2L POMP POP5 PPBP PPM1G PPP1R7 PPP4C PRDX1 PRDX2 PRDX5 PRDX6 PREB PRELID1 PRF1 PRMT1 PSAP PSMA2 PSMA3 PSMA4 PSMA5 PSMA7 PSMB1 PSMB2 PSMB3 PSMB4 PSMB6 PSMB7 PSMB8 PSMC2 PSMC3 PSMC4 PSMD2 PSMD4 PSMD7 PSMD8 PSME2 PSMG2 PSMG3 PTGDS PTGES3 PTMA PUF60 PYCARD RAB5IF RAB8A RABAC1 RAC2 RAN RANBP1 RBX1 RCBTB2 REEP5 RER1 REXO2 RGL4 RGS1 RGS2 RHOB RNASEH2C RNF130 RNF7 ROMO1 RPA3 RPAP2 RPL22L1 RPL36AL RPLP0 RPLP1 RPN2 RPS19BP1 RPS27L RRAGA RTN3 RTRAF RUVBL1 S100A11 S100A4 S100A6 S100A9 S100B S1PR5 SAE1 SAR1B SAT1 SDF4 SDHB SDHD SEC11A SEC11C SEC13 SEC61B SEC61G SELENOK SELENOS SELENOT SERBP1 SERF2 SERP1 SERPINB1 SESN3 SF3B5 SF3B6 SIVA1 SLAMF7 SLC25A3 SLC25A4 SLC25A5 SLC25A6 SLC35B1 SLC35B2 SLC3A2 SLC52A2 SLIRP SMIM14 SMIM29 SNF8 SNRPB SNRPB2 SNRPC SNRPD1 SNRPD2 SNRPD3 SNRPE SNRPF SNRPG SNU13 SNX3 SNX5 SOD2 SPCS1 SPCS2 SPCS3 SPINT2 SPON2 SRGN SRI SRP72 SRP9 SRSF9 SS18L2 SSBP1 SSNA1 SSR1 SSR2 SSR4 STOML2 STX10 SURF4 SYNGR2 TAGLN2 TALDO1 TAP1 TCL1A TCP1 TIGIT TIMM13 TIMM8B TIMP1 TMED10 TMED2 TMED5 TMED9 TMEM106C TMEM147 TMEM14C TMEM179B TMEM205 TMEM208 TMEM258 TMEM59 TMSB10 TMSB4X TMX1 TNF TNFAIP3 TNFRSF1B TNFSF10 TPI1 TPRKB TRAM1 TRAPPC3 TRAPPC4 TRMT112 TSFM TSHZ2 TUBA1B TUBA1C TUBA4A TUBB TUBB4B TUFM TWF2 TXN TXN2 TXNDC12 TXNDC17 TXNDC9 TXNL4A TYROBP UBB UBE2J1 UBE2L3 UBE2N UBL5 UCHL5 UCP2 UFD1 UFM1 UQCC4 UQCR10 UQCRC2 UQCRFS1 UQCRH UQCRQ VBP1 VCP VDAC1 VDAC2 VDAC3 VIM VKORC1 VPS29 WDR83OS XCL2 XRCC5 XRCC6 YBX1 YIF1A YWHAQ ZBP1 ZBTB38 ZCRB1 ZFAND6 ZNF266 ZNF706 ZNHIT3
Column: 41467_2023_37432_MOESM13_ESM.xlsx-Fig-4h-Normal_vs_FLU_CNP0001102

Genes (604): ABRACL ABT1 ACAA2 ACP1 ACRBP ACTG1 ADI1 ADK ADRM1 AHSA1 AK2 AKR7A2 ALDOA ALG5 ALOX5 ALOX5AP ANAPC11 ANP32A ANP32E ANXA1 ANXA2 ANXA4 AP1S2 AP2S1 APOBEC3G AQP3 AREG ARF1 ARL6IP1 ARPC1B ARPC2 ARPC5 ARPC5L ATP1B3 ATP5F1A ATP5F1B ATP5F1C ATP5MC1 ATP5MC3 ATP5MF ATP5MG ATP5MJ ATP5MK ATP5PB ATP5PF ATP5PO ATP6AP1 ATP6V0B ATP6V0E1 ATP6V1F ATRAID AURKAIP1 BANF1 BATF BCCIP BCL2A1 BIN3 BLVRA BOLA3 BSG BUB3 BUD23 C12orf75 C1D C1QBP CACYBP CALHM6 CALM2 CALR CAMTA1 CAPG CARD19 CAVIN2 CCL3 CCL4 CCL4L2 CCS CCT2 CCT3 CCT5 CCT6A CCT7 CCT8 CD160 CD27 CD74 CD79B CD82 CD83 CD8A CD8B CDC123 CDC26 CDK2AP2 CDKN1A CHCHD1 CHCHD10 CHCHD2 CIAO2A CIAO2B CKLF CLIC1 CLINT1 CMC2 COA3 COMT COPE COPZ1 COTL1 COX17 COX5A COX5B COX6A1 COX6B1 COX7A2 COX7B COX8A COXFA4 CRIP1 CST3 CSTB CTSC CTSS CYB561A3 CYC1 CYCS DAD1 DBI DDT DDX39A DECR1 DERL1 DERL2 DERL3 DNAJB9 DNAJC1 DNAJC15 DNAJC9 DOK2 DPH7 DTHD1 DUSP12 DUSP2 DUSP6 DUT DYNLL1 EBP ECH1 ECHS1 EDEM2 EDF1 EEF1E1 EIF3I EIF3M EIF4A3 EIF5A EIF6 ELOC EMC4 EMC6 EMC7 ENO1 ERH ERN1 ERP29 ERP44 ETFA ETHE1 EXOSC8 FAS FBXL15 FCGR3A FDPS FDX1 FGFBP2 FKBP11 FKBP1A FKBP3 FOS FUNDC2 GADD45A GADD45G GADD45GIP1 GHITM GLCCI1 GLRX GNG11 GNG5 GNLY GOPC GPR183 GPX1 GSTO1 GSTP1 GTF3C6 GZMA GZMB GZMH GZMK H2AC6 H2AX H2AZ1 H2AZ2 H4C3 HIKESHI HINT1 HINT2 HLA-DMA HLA-DMB HLA-DPA1 HLA-DPB1 HLA-DQA1 HLA-DQB1 HLA-DRA HLA-DRB1 HLA-DRB5 HMGB2 HMGN2 HMGN3 HNRNPC HOPX HSD17B10 HSP90B1 HSPA5 HSPA9 HSPE1 HVCN1 ID1 ID2 IDH2 IER3 IER3IP1 IFI44L IFITM3 IFNG IFRD2 IFT25 IKZF2 IL2RB ILF2 IMPDH2 IRAG2 IRF8 ISCU ISG20 ITGA4 ITGAE ITM2C JAML JCHAIN JUN KGD4 KLF10 KLF4 KLRB1 KLRC2 KLRD1 KLRF1 LAMTOR1 LBR LCP1 LDHA LDHB LGALS1 LGALS3 LIMS1 LMAN2 LMNA LRPAP1 LSM2 LSM3 LSM4 LSM5 LSP1 LST1 LYAR LYST LYZ MACROH2A1 MCTS1 MDH1 MDH2 MEI1 MFF MGAT1 MGST3 MICOS10 MIF MIF4GD MIS18BP1 MKI67 MMADHC MPC1 MPG MRPL11 MRPL16 MRPL18 MRPL20 MRPL21 MRPL24 MRPL34 MRPL47 MRPL48 MRPL49 MRPL51 MRPL57 MRPS11 MRPS15 MRPS16 MRPS26 MRPS6 MRPS7 MS4A1 MT-ATP8 MT-ND1 MT-ND3 MT-ND4L MT-ND5 MT2A MTDH MTSS1 MX1 NAA38 NAA50 NCBP2AS2 NDUFA1 NDUFA11 NDUFA12 NDUFA2 NDUFA6 NDUFA8 NDUFA9 NDUFAF3 NDUFAF4 NDUFB10 NDUFB3 NDUFB4 NDUFB6 NDUFB8 NDUFC2 NDUFS3 NDUFS5 NDUFS6 NDUFS7 NDUFV2 NHP2 NKG7 NME1 NOP10 NPC2 NPM1 NRGN NUDT1 NUDT2 NUDT21 NUDT5 ODC1 ORAI2 ORMDL2 OST4 OSTC P2RX5 P4HB PA2G4 PARK7 PBDC1 PCLAF PCMT1 PDCD5 PDIA3 PDLIM1 PEBP1 PF4 PFKP PGAM1 PGK1 PHACTR1 PHB1 PHPT1 PIGF PKM PLAAT3 PLEK PMAIP1 PNP POLE4 POLR1F POLR2E POLR2H POLR2L POMP POP5 POU2F2 PPA1 PPBP PPP1R7 PPP4C PRDX1 PRDX2 PRDX5 PRDX6 PRELID1 PRF1 PRMT1 PSAP PSMA2 PSMA3 PSMA4 PSMA5 PSMA7 PSMB1 PSMB2 PSMB3 PSMB4 PSMB6 PSMB7 PSMB8 PSMC2 PSMC4 PSMD2 PSMD4 PSMD7 PSMD8 PSME2 PSMG2 PSMG3 PTGDS PTGES3 PUF60 PYCARD RAB5IF RAB8A RABAC1 RAN RANBP1 RBX1 RCBTB2 REEP5 RER1 REXO2 RGL4 RGS1 RGS2 RHOB RNASEH1 RNF7 ROMO1 RPAP2 RPL22L1 RPL36AL RPLP0 RPN2 RPS19BP1 RPS27L RRAGA RTRAF S100A10 S100A11 S100A4 S100A6 S100A9 S100B S1PR5 SAT1 SDF4 SDHB SDHD SEC11A SEC13 SEC61B SEC61G SELENOK SELENOT SERBP1 SERP1 SERPINB1 SF3B5 SF3B6 SIVA1 SLC25A3 SLC25A4 SLC25A5 SLC25A6 SLC35B1 SLC35B2 SLC3A2 SLIRP SMIM14 SMIM29 SNF8 SNRPB SNRPB2 SNRPC SNRPD1 SNRPD2 SNRPD3 SNRPE SNRPF SNRPG SNU13 SNX3 SNX5 SOD2 SPCS1 SPCS2 SPINT2 SPON2 SRGN SRI SRP72 SRP9 SRSF9 SS18L2 SSBP1 SSNA1 SSR1 SSR2 STMN1 STOML2 STX10 SURF4 SYNGR2 TAGLN2 TALDO1 TAP1 TCL1A TCP1 TENT5C THAP7 TIGIT TIMM13 TIMP1 TMBIM6 TMED10 TMED2 TMED5 TMED9 TMEM147 TMEM14C TMEM179B TMEM205 TMEM258 TMEM59 TMX1 TNF TNFAIP3 TNFRSF13B TNFRSF17 TNFRSF1B TPI1 TPRKB TRADD TRAM1 TRAPPC3 TRAPPC4 TRMT112 TUBA1B TUBA1C TUBA4A TUBB1 TUBB4B TUFM TWF2 TXN TXN2 TXNDC12 TXNL4A TYMS TYROBP UBE2J1 UBE2L3 UBE2N UBE2S UBL5 UCHL5 UCP2 UFD1 UFM1 UQCC4 UQCR10 UQCRC2 UQCRFS1 UQCRH UQCRQ VBP1 VCP VDAC2 VDAC3 VIM VPREB3 VPS29 WDR83OS XCL2 XRCC5 XRCC6 YBX3 YEATS4 YWHAQ ZBTB38 ZCRB1 ZFAND6 ZNF266 ZNF706 ZNHIT3
Column: 41467_2023_37432_MOESM13_ESM.xlsx-Fig-4h-Normal_vs_COVID_CNP0001102

Paper: PMC10041512 (part 1 of 2)
